Paper: PMC9817501
Source: Rummagene, which extracts columns of genes from supplementary tables. Genes are given as human symbols even where the study used another organism, and not in the table's order.

Column: animals-13-00017.nxml--Antibody
Caption: FITC-conjugated antibodies against CD34, CD166, CD90, CD14, CD 44, CD45, CD71, CD105 and CD29 (**Table 1**)  Antibody sourcesCD105CD166CD73CD44CD14HLA-DRCD19CD34CD45
Genes (7): ALCAM, CD14, CD19, CD34, CD44, NT5E, PTPRC
